Source: Rummagene, which extracts columns of genes from supplementary tables. Genes are given as human symbols even where the study used another organism, and not in the table's order.

Genes (13): E2F6 FOSL2 RELA GABPA SP1 IRF4 CTCF MAFK MEF2C PAX5 FOXA2 FOXA1 RUNX3
Column: CNS-30-e70144-s001.docx-0-TF

Paper: PMC11625962
